Paper: PMC9730893
Gene lists read by software from the paper's tables and supplementary files (Rummagene). Names were converted to human gene symbols, whatever the organism studied; row order is not kept.

Column: frph-04-1033581.pdf-2-RGS4
Genes (32): PSME3, CAMK2N1, UACA, ZFP36L2, PNPO, SF3B4, CCN3, FOXL1, PORCN, GTF3C6, IGIP, TMEM200A, EIF2S3, ARRDC3, DCAKD, H3C7, H3C1, DIMT1, TCEAL7, C11orf68, RPN2, FOXC2, H2BC6, RNF11, TCAF1, FERMT2, ASNSD1, SMIM10, PURA, H3C10, TMED10, FYTTD1

Column: frph-04-1033581.pdf-3-Unnamed_0
Genes (10): PEA15, H4C3, H2AC21, AMIGO2, INHBA, H4C4, VAMP2, RFLNB, H2BC11, CCN2

Column: frph-04-1033581.pdf-4-Unnamed_0
Genes (40): H2AX, VCP, PDZD11, TPM3, GAPDH, RAD23A, FLOT1, ARL6IP4, TYMS, CALM1, HDGF, MRFAP1, CENPF, TMSB10, TOMM22, SOD1, TUBA1B, TRIP6, TUBA1C, NES, TIMP1, PSMC3, CALM3, KIF20A, TACC3, SRM, TUBB, UCP2, BIRC5, KLF6, EIF4A1, CCT5, PPP1R14B, HRAS, NGRN, FLII, FLNC, ID3, PSMC1, CCN1
